Gene lists read by software from the paper's tables and supplementary files (Rummagene). Names were converted to human gene symbols, whatever the organism studied; row order is not kept.

Genes (6): EGLN1 EGLN3 EPAS1 HIF1A PPARA VEGFA
Column: 40779_2020_264_MOESM2_ESM.docx-0-Gene
Caption: using the PAXgene Blood DNA kit (Qiagen, Hilden, Germany) and was stored at − **2**  Additional file 2:Table S1. Primer sequences for MALDI-TOF MS

Genes (7): EGLN1 EGLN3 EPAS1 HIF1A HIF1AN PPARA VEGFA
Column: 40779_2020_264_MOESM3_ESM.docx-0-Gene_name; 40779_2020_264_MOESM4_ESM.docx-0-Gene
Caption: Basic information of **3**  Additional file 3:Table S2. Basic SNP information among subjects

Paper: PMC7385974
